Paper: PMC12339364
Source: Rummagene, which extracts columns of genes from supplementary tables. Genes are given as human symbols even where the study used another organism, and not in the table's order.

Column: 41587_2024_2420_MOESM3_ESM.xlsx-Table_S2-Unnamed_3
Genes (37): FADS3, COG7, CPSF6, RPS13, ELOVL1, NSDHL, DNMT3A, SNRPB2, EIF2A, RPL3, MOV10, TGFBRAP1, TP53, AVL9, RNF149, SFN, H3-3A, CCNE1, EIF3L, VDAC3, NPLOC4, SLC25A12, HOOK3, SKIC2, PPP2R1A, DOCK6, USP37, KRAS, CDC42BPA, RPL18, USP7, MTMR12, DHTKD1, FAT1, NDUFS2, INTS2, GFPT1

Column: 41587_2024_2420_MOESM3_ESM.xlsx-Table_S4-Unnamed_10
Genes (22): SLC25A12, H3-3A, INTS2, EIF3L, SFN, MTMR12, CDKN2A, MLANA, FAT1, MAGEA6, RPL18, VDAC3, ELOVL1, MAGEA1, GEMIN5, RPL3, TYR, MAGEA4, MAGEC2, AVL9, SNRPB2, USP7

Column: 41587_2024_2420_MOESM4_ESM.pdf-1-roteGaseonme_e
Genes (54): HSPA1A, CALR, HLA-DPB1, PSMB5, TNF, HSP90AA1, NFYA, HLA-DQA1, PSMB8, HLA-DQA2, HLA-DMB, HLA-A, TAP1, PSMF1, HSPA8, TAP2, PSMB9, HSPA1B, PSME3, NFYC, RFXAP, CIITA, RFXANK, CREB1, HLA-B, HLA-F, RFX5, HLA-DRB5, HLA-DMA, NFYB, HSP90AB1, HSPA4, HLA-DRB1, PSMB10, PSME1, HLA-DQB1, CD74, HLA-DPA1, HSPA1L, TAPBP, HLA-DOA, HSPA6, PDIA3, HLA-DOB, HLA-C, HLA-DRA, HLA-G, PSME2, IFNG, PSMB6, HLA-E, POMP, PSMB7, HSPA2

Column: 41587_2024_2420_MOESM4_ESM.pdf-5-gene
Genes (22): FXR1, TNPO2, DDX3X, STAG2, MAP3K1, KLF4, ZNF292, ABCB1, HERC2, FBXW7, FRG1, MMP2, CALR, MUC4, ERBB3, SVEP1, FAT1, BCLAF1, TJP1, FH, RAD50, KANSL1

Column: 41587_2024_2420_MOESM4_ESM.pdf-6-Gene
Genes (12): IL22RA2, VCX, MAGEA11, GNGT1, MAGEA10, GAGE12J, POU4F1, IQCM, GAGE2A, GAGE1, MLANA, SLCO6A1

Column: 41587_2024_2420_MOESM5_ESM.xlsx-Fig_2F-H_-_MEL-1_HC-TSAs-gene
Genes (19): TYR, MAGEC2, MAGEC1, MAGEA6, MAGEB4, MLANA, MAGEA4, MAGEA10, MAGEA2B, MAGEB1, MAGEA1, MAGEA12, CTAG1B, SAGE1, MAGEA3, FMR1NB, MAGEB2, MAGEA11, MAGEA2

Column: 41587_2024_2420_MOESM5_ESM.xlsx-Fig_2I_-_IEDB_ipMSDB_Hotspots-Gene
Genes (24): MAGEA3, MAGEA2, MAGEA11, MAGEA9B, CTAG1B, MAGEC1, SSX4, SAGE1, MAGEB1, MAGEA4, MAGEA1, MAGEA12, PASD1, MLANA, TYR, MAGEC2, CTAG1A, MAGEB4, TMCO2, PCARE, MAGEA10, FMR1NB, DNAJB8, MAGEA6

Column: 41587_2024_2420_MOESM5_ESM.xlsx-Fig_3G_ED_Fig_4B_-_NSLC-1_l_p-Gene
Genes (12): MAGT1, ANKRD13C, NHSL1, MPRIP, HSPG2, SMARCD1, RPE, GANAB, CAPN2, BRAF, HEATR5B, GPATCH8

Column: 41587_2024_2420_MOESM5_ESM.xlsx-Fig_4H_-_HLA_loss_Prio-Gene
Genes (8): DDX1, DHTKD1, ALDOC, TGFBRAP1, U2AF1, CPSF6, SLFN11, SMAD5

Column: 41587_2024_2420_MOESM5_ESM.xlsx-Fig_5A_F_-_MEL-2_-3_HLA_CN-Group
Genes (10): HLA-C, HLA-DRB4, HLA-A, HLA-B, HLA-DPA1, HLA-DRB3, HLA-DPB1, HLA-DQA1, HLA-DRB1, HLA-DQB1

Column: 41587_2024_2420_MOESM5_ESM.xlsx-Fig_6E_-_MEL-4_TSAs_gene_exp-Unnamed_1; 41587_2024_2420_MOESM5_ESM.xlsx-Fig_6F_-_MEL-4_TSAs_quants-Gene
Genes (20): MAGEA1, TRIM51, KCTD19, CDKN2A, MAGEC1, MAGEA6, TYR, MLANA, GBP4, INTS2, TTN, MAGEA12, SLC24A5, MAGEA3, MAGEA10, MAGEA2, COX7B, GAGE2A, MAGEA4, PAGE5

Column: 41587_2024_2420_MOESM5_ESM.xlsx-ED_Fig_6A_-_MEL-4_inflammation-TCGA_patient_code
Genes (158): CSF3R, IL2RB, ACAP1, CD37, CCR5, TBXAS1, IL10RA, CD247, ITGAX, IFI44, EBI3, PSTPIP1, PIM2, WAS, C3AR1, IL16, APBB1IP, CD3D, CCR1, RAC2, SLA, HLA-DOA, XAF1, BATF, NKG7, LAT2, LPXN, DOCK2, PLEK, ALOX5, HAVCR2, VAV1, CD2, LCP2, CST7, FCGR2A, ZAP70, SLAMF7, BIRC3, NMI, GZMA, F13A1, CD8B, CD5, HLA-DMB, SLAMF6, SASH3, CD300A, SIGLEC1, FGR, PIK3R5, FCER1G, PSMB9, MMP9, CD86, SP140L, HCST, IL15, LAG3, TBC1D10C, SLC11A1, TMC8, CXCL10, FYB1, MYO1F, CXCL11, SH2D2A, CD3E, IKZF1, FGL2, DOK3, HLA-DMA, DRAM1, ITGAM, MS4A6A, LRRC25, CCL18, BIN2, CALHM6, LCK, RHOH, JAML, CTLA4, ITK, CD163, SPN, CD27, CXCL9, MSR1, CXCR6, ARHGAP30, CD8A, NFAM1, MFNG, HCK, IRF1, ITGAL, CCL2, CD6, CASP1, RASAL3, CD96, SLAMF1, SP110, C1orf162, CYTH4, MPEG1, THEMIS2, HSH2D, ARHGAP9, ADAP2, IRF8, MS4A4A, GZMK, CCL3, ICOS, ITGB7, LST1, CD48, CD7, HLA-DOB, GZMB, CXCR3, CCL4, C5AR1, WDFY4, RELB, CD52, CTSW, APOBEC3D, MYO1G, SPI1, PILRA, EVI2B, DOK2, MS4A7, LILRB2, IGFLR1, LILRB4, CASP8, LTB, NCF2, TRIM21, APOBEC3G, IFIH1, NCF4, MICB, SIT1, PRF1, ABI3, LAIR1, NCKAP1L, SIRPG, SLC15A3, RNASE6, SLA2, CIITA, PDCD1

Column: 41587_2024_2420_MOESM5_ESM.xlsx-Fig_6H_ED_Fig_6B_-_MEL4_APPM-Unnamed_1
Genes (55): B2M, PSMB8, PSME3, RFXAP, HSPA4, HLA-DPA1, HLA-E, HSPA1B, HLA-DRB1, HLA-DRB5, HLA-C, NFYA, HLA-A, TNF, TAP2, HSPA1A, HSPA1L, PSME2, HSPA8, TAP1, CALR, IFNG, PSMB5, HSPA2, NFYC, CREB1, HLA-B, HLA-DQB1, HLA-DPB1, RFX5, HSP90AB1, HSP90AA1, CIITA, PSMF1, TAPBP, POMP, PSMB6, HLA-DOB, HSPA6, CD74, PSME1, PSMB9, HLA-F, HLA-DRA, RFXANK, HLA-DMA, HLA-DOA, HLA-G, PSMB10, PSMB7, HLA-DMB, HLA-DQA1, PDIA3, HLA-DQA2, NFYB
